Paper: PMC6220246
Source: Rummagene, which extracts columns of genes from supplementary tables. Genes are given as human symbols even where the study used another organism, and not in the table's order.

Column: 41467_2018_6889_MOESM4_ESM.xlsx-Sheet1-Unnamed_1
Caption: of 508 SVs were detected in the EBV+ve PDXs and cell line (Supplementary Data **2**)  Supplementary Data 2
Genes (167): ABCA1, AGBL4, AMD1, ANKRD30A, ANKRD30B, AP1S3, APCDD1L, ARB2A, ARHGAP10, ARHGAP12, ARID1B, ARL13B, ATAD3B, ATP6V0A1, AUTS2, AZI2, AZIN1, BEND6, BRSK1, C2CD3, C8A, CAB39, CACNA1C, CADM2, CALN1, CATSPERT, CCDC102A, CCND3, CD163L1, CDH23, CDK2AP1, CEP112, CEP68, CHCHD3, CHCHD6, CHD2, COQ4, COX7B2, CPE, CPNE8, CRACR2A, CYLD, DAB1, DCC, DDX25, DPP6, ELL, EPHA3, EXD3, EYS, FANCL, FARS2, FBXO10, FCHSD2, FOCAD, GABARAPL1, GAS6, GNAT3, GPC5, GSTM2, GUCA1A, GUCY1A2, HBA2, HBB, HDAC1, HDAC9, HEY2, HS3ST4, HTR7, IL36A, ITGA2, JAM3, KAT6B, KCNB2, KCNH5, KCNH8, KDM4C, KIAA1217, KIAA1671, KIF26B, KL, KLRC2, KRT6A, LMO3, LRRC8C, LRRN2, MACROD2, MAP3K13, MAP3K19, MAP6, MATR3, MDGA2, MYO16, NEGR1, NELFE, NEO1, NLRP4, NPL, NXPE3, OPCML, PACS1, PAK2, PAK4, PAQR5, PCDH9, PCDHB8, PFN2, PIK3R3, PLCB1, PLD5, PPM1H, PPP1R9A, PPP6R3, PRKAG2, PRKCZ, PTCHD1, PTPRN2, RAB10, RAB21, RAG1, RALYL, RBFOX1, RBPMS, RGS6, RHBDD1, RIMS2, RNF19B, RPL11, RSAD2, RUNX1T1, RUNX2, RYR1, SATB2, SCFD2, SEMA3A, SGSM1, SIL1, SLC6A17, SLIT2, SLX4IP, SMYD3, SNAPC1, SPIN1, SULT1A1, SYN3, SYNGR1, TLE2, TLK1, TMCO4, TMEM132D, TMEM171, TMEM178B, TPTE, TRIM9, TRIO, TRPM3, TSPEAR, TTLL5, TYW1, USP3, VPS13B, WDPCP, XPO1, ZDHHC4, ZFPM2, ZNF365, ZNF407

Column: 41467_2018_6889_MOESM4_ESM.xlsx-Sheet1-Unnamed_4
Caption: of 508 SVs were detected in the EBV+ve PDXs and cell line (Supplementary Data **2**)  Supplementary Data 2
Genes (163): ABCA1, ABCA5, AMD1, ANKRD30A, ANKRD30B, APCDD1L, ARAP1, ARB2A, ARHGAP10, ARHGAP12, ARID1B, ATAD3A, ATP6V0A1, AUTS2, BEND6, BRSK1, C2CD3, C3orf52, CAB39, CACNA1C, CADM2, CCDC102A, CCDC178, CD163L1, CDON, CEMIP, CEP112, CEP68, CEP89, CFAP43, CHCHD3, COX7B2, CPE, CPNE8, CRACR2A, CSMD1, CSMD3, CUL2, CUX1, CYLD, DAB1, DCC, DENND4A, DLAT, DMD, DPP6, DRG1, EXD3, EYS, FARS2, FBXO10, FCHSD2, FLVCR1, FOCAD, GABARAPL1, GAS6, GNAT3, GPC5, GSTM5, GUCA1B, GUCY1A2, HBA2, HBB, HDAC9, HTR7, IL36A, ITGA2, JAM3, KAT6B, KCNK10, KIAA1217, KIAA1671, KIF26B, KISS1, KLHDC8A, KLRC1, KRT5, LINGO2, LRRC8C, LYRM4, MAP3K19, MAP6, MARK3, MATR3, MBTD1, MCRS1, MDGA2, MGAM, MTAP, MYO16, MYO1D, MYO3B, NBDY, NELFE, NEO1, NLRP4, NPL, NRG3, NTRK3, NUBPL, OMA1, OPCML, PACS1, PAK2, PAQR5, PARD3, PCDH9, PEX3, PFN2, PIK3R3, PLCB1, PLCZ1, PPM1H, PRKAG2, PRKCZ, PRKN, PTCHD1, PTPRN2, RAB10, RAB21, RAG1, RALYL, RBFOX1, RBMS2, RBPMS, RFX4, RGS6, RIMS2, RP2, RSAD2, RUNX1T1, RYR1, SATB2, SEMA3A, SIMC1, SLC12A1, SLIT2, SLX4IP, SMAD9, SMYD3, SNAPC1, SOX13, SPIN1, SPOCK1, SULT1A1, SYN3, SYNGR1, TLE2, TLK1, TP63, TPTE, TRIO, TSPAN3, TTC28, TTLL5, TYW1, USP3, VPS13B, WDPCP, ZMAT4, ZNF365, ZNF407, ZNRF1

Column: 41467_2018_6889_MOESM4_ESM.xlsx-Sheet2-N_A
Caption: of 508 SVs were detected in the EBV+ve PDXs and cell line (Supplementary Data **2**)  Supplementary Data 2
Genes (28): ABCA1, ANKRD30B, AP1S3, APCDD1L, ARHGAP10, ARHGAP12, AZI2, AZIN1, CADM2, CALN1, CDH23, CHCHD3, COQ4, CYLD, FBXO10, GPC5, HEY2, HTR7, MATR3, PCDHB8, PLD5, RHBDD1, RNF19B, SLX4IP, TLK1, WDPCP, XPO1, ZNF365

Column: 41467_2018_6889_MOESM4_ESM.xlsx-Sheet2-N_A_1
Caption: of 508 SVs were detected in the EBV+ve PDXs and cell line (Supplementary Data **2**)  Supplementary Data 2
Genes (32): ABCA1, ABCA5, ANKRD30B, APCDD1L, ARHGAP10, ARHGAP12, C3orf52, CEMIP, CHCHD3, CSMD1, CUL2, CYLD, DENND4A, DLAT, FBXO10, GPC5, HTR7, LYRM4, MATR3, NBDY, PARD3, RAB21, RBMS2, RFX4, SLC12A1, SLX4IP, SMAD9, TLK1, TSPAN3, TTC28, WDPCP, ZNF365

Column: 41467_2018_6889_MOESM3_ESM.xlsx-Sheet1-Unnamed_1
Caption: single-nucleotide variants (SNVs), INDELs, structural variants (SVs) and copy number variants (CNVs) (Supplementary Data **1**)  Supplementary Data 1
Genes (652): ABCB4, ABCC5, ABLIM2, ACACA, ADAM10, ADAMTS16, ADGRE3, ADGRL3, ADRA1B, AFG1L, AGBL3, AHCTF1, AHDC1, AHNAK2, AKTIP, ALMS1, ALPK1, AMBRA1, ANGPT1, ANK2, ANK3, ANKFY1, ANKRD17, ANKRD36C, ANKRD52, ANOS1, ANXA11, APC, APOB, AQP7, ARHGAP30, ARHGAP35, ARHGAP5, ARHGEF11, ARID1A, ARID1B, ARID3A, ARIH1, ARL15, ARPC5, ARSF, ASH1L, ASIC4, ASPM, ATG9B, ATL2, ATP5PO, ATRN, ATRX, ATXN1L, ATXN2L, ATXN7L1, B3GAT3, BBS4, BCL11A, BCL9L, BIRC6, BMAL1, BMP1, BMPR1A, BMPR2, BNC2, BRINP2, BRINP3, BTBD7, C14orf93, C15orf40, C2orf81, CACNA1D, CAMTA1, CAND1, CAND2, CATSPERG, CATSPERQ, CBLL1, CCAR1, CCDC146, CCDC171, CCNF, CCNL1, CDC50B, CDH11, CDH12, CDH6, CDK12, CDK13, CDK16, CDK5R2, CDR2L, CDV3, CENPB, CEP112, CFHR4, CFL2, CHD7, CHSY3, CITED2, CLEC2A, CLK1, CLK3, CNGA3, CNR1, CNTNAP5, COL5A1, COL7A1, COL9A1, CPA5, CPEB3, CPEB4, CPED1, CSMD3, CSNK1A1, CTAG2, CTTNBP2, CYLD, CYP26A1, CYS1, DAAM2, DAB2, DCAF15, DCLK3, DCLRE1B, DDAH2, DDC, DDX5, DENND1A, DENND2C, DENND4A, DEUP1, DGCR8, DIAPH3, DIPK1A, DISP3, DLGAP3, DMXL1, DMXL2, DOCK10, DPP4, DSEL, DTNB, DUSP6, DYRK1A, EBF2, EFNB3, EFR3A, EGR3, EIF4G3, ELK3, EMSY, ENC1, ENOPH1, ENTREP3, EP300, EPC2, EPHA7, ESCO1, ESPL1, ESRRG, EXT1, FAM111B, FAM120A, FAM199X, FAM222B, FAM53C, FAR1, FBXO38, FGD5, FGF14, FGF6, FIGN, FJX1, FLG, FMO3, FNBP1L, FNIP1, FOXG1, FOXO6, FOXP1, FOXP2, FRG1, FRG2B, FRMD4A, FUT9, FZD10, FZD4, GABRB3, GABRE, GALNT13, GARRE1, GBA3, GBP7, GCKR, GJC1, GLCE, GLUD2, GPR3, GRIA2, GRIN2A, GRIN2B, GRM3, GTF2I, HAPSTR1, HBS1L, HECTD1, HEPH, HERC1, HEXIM1, HIPK3, HMMR, HNRNPCL1, HNRNPR, HOXA11, HOXA2, HOXB3, HOXB4, HOXB7, HOXB9, HOXC4, HOXC8, HOXD10, HOXD4, HRNR, HSF5, HTATSF1, HYCC2, IER5L, IFFO2, IFNAR2, IFT70A, IGIP, IGSF3, IKZF2, IKZF5, IL5RA, INSM1, INTS6L, IPO9, IQCH, IRS2, IRX5, ISCA1, JADE2, JAM2, KANSL1, KAT6B, KBTBD2, KBTBD3, KCNA2, KCNA4, KCNK12, KCNK3, KCNMA1, KCTD1, KCTD16, KCTD5, KDM5A, KDM6A, KIAA0232, KIAA1217, KIF20A, KIF21B, KIF3B, KIF4A, KLF9, KLHL11, KLHL28, KMT2A, KMT2C, KMT2D, LAMB4, LATS1, LBX1, LCOR, LCORL, LHX9, LIN54, LINGO1, LINGO2, LMF2, LPCAT4, LRATD1, LRIT1, LRP1B, LRP2, LRPPRC, LRRC4C, LRRC8A, LRRIQ4, LUZP1, LZTS3, MACF1, MACIR, MAF, MAN2B1, MAP2, MAP2K6, MAP6, MARCKS, MARCKSL1, MATR3, MBD5, MBD6, MECOM, MED1, MED13, MEF2C, MEFV, MEIOC, MEIS1, MEIS2, METTL13, MEX3C, MFHAS1, MFSD6, MGA, MIOS, MKRN2, MLLT3, MMP16, MRGPRD, MSL1, MSL2, MST1, MSTN, MTF1, MUC17, MUC2, MUC22, MUC4, MUCL3, MYH2, MYH7B, MYO9A, MYOM2, MYT1L, NALF2, NBEAL1, NBPF1, NCOA6, NCOR1, NDN, NEK6, NEUROD6, NF1, NFATC2, NISCH, NLK, NLRC5, NLRP11, NLRP9, NPAP1, NPAS1, NPAS3, NPHP1, NPR2, NPTN, NRAS, NRG1, NRG2, NRG3, NRIP1, NRXN2, NSD1, NTM, NUFIP2, NUTM2G, NXPE1, OR11G2, OR11H12, OR2L13, OR4A47, OR4C46, OR4S1, OR5H14, OR8B2, OTOG, OTOP3, PAPPA, PARVB, PAX3, PCDH17, PCDH7, PCDH9, PCF11, PCSK5, PDZD2, PDZD8, PEAK1, PEAR1, PFN2, PGBD2, PHF12, PHF14, PHYHIPL, PIWIL3, PLAG1, PLCL2, PLOD2, PLOD3, PLXNC1, PNISR, PNN, POTEF, PPARGC1A, PPIAL4G, PPP1CC, PPP1R17, PPP1R3F, PPP1R9B, PPP3CA, PPRC1, PRCC, PRKDC, PROX1, PRR23B, PSMD8, PSPH, PTCHD1, PTCHD4, PTEN, PTGER1, PTK2, PTPRD, PUM1, PURA, PXMP2, QSER1, RAB31, RAB44, RABL6, RAD54L2, RANBP2, RANBP6, RASAL2, RASGRF2, RBBP6, RBM10, RBM12B, RBM6, RECQL5, REDIC1, REV3L, RFX7, RHAG, RHEB, RIOK1, RLF, RNF139, RNF19A, RNF214, RNGTT, ROBO3, RPRD2, RRP12, RSBN1, RTF1, RTN2, RTTN, RUNX3, RYR1, RYR2, SACS, SALL3, SAMD8, SAMD9L, SCAF1, SCAF8, SCN3A, SCN4A, SCN7A, SCN8A, SCTR, SEC24C, SECISBP2, SEMA3C, SEMA6D, SENP3, SERF2, SERPINA7, SETBP1, SETD5, SEZ6L, SFPQ, SFRP5, SGMS1, SHANK3, SHCBP1L, SHF, SHOC2, SHOX2, SIM2, SIPA1L1, SIX3, SIX4, SIX5, SKIDA1, SKIL, SLAMF7, SLC10A7, SLC13A2, SLC17A2, SLC22A15, SLC25A23, SLC26A2, SLC32A1, SLC35B2, SLC35E4, SLC39A4, SLCO3A1, SLITRK5, SLTM, SMG1, SMG8, SNPH, SOBP, SOCS7, SON, SORCS1, SOX14, SOX5, SP1, SP3, SP4, SPATA31C2, SPDEF, SPEN, SPIDR, SPNS2, SRF, SRRM2, SRSF5, SSTR1, STK26, STOML3, SUSD2, SYCP2, SYNCRIP, TAAR5, TAB2, TANC2, TAOK1, TAPT1, TARP, TAS2R43, TBR1, TBX15, TCF20, TENM1, TEX10, TFEC, TGFB2, TGFB3, THBS2, THOC2, TICAM1, TLE4, TLNRD1, TLX3, TMEM132C, TMEM260, TMEM64, TNFRSF21, TNRC6A, TNRC6B, TNRC6C, TOB2, TOP6BL, TOPORS, TOX, TP53, TPP1, TRAF3, TRHDE, TRIM8, TRIP12, TRPA1, TRPM3, TRPS1, TSC22D1, TTC24, TTC7A, TTI1, TTN, UBAP1, UBE3A, UBR5, UIMC1, UPF2, UQCRC1, USF3, USP1, USP27X, USP29, USP34, UTRN, VCPIP1, VCX3A, VGLL2, VWA5A, WDR20, WDR83, WNK1, WTAP, XKR6, XPO6, YLPM1, YTHDF2, YTHDF3, ZBTB1, ZBTB25, ZBTB26, ZBTB33, ZBTB35, ZBTB6, ZC3H12C, ZCCHC7, ZDHHC11, ZEB2, ZFAT, ZFC3H1, ZFHX3, ZFHX4, ZFP36L1, ZFP62, ZFP82, ZFTA, ZFYVE9, ZIC1, ZIC5, ZMYM3, ZMYM4, ZNF148, ZNF281, ZNF326, ZNF423, ZNF492, ZNF513, ZNF560, ZNF577, ZNF585A, ZNF608, ZNF609, ZNF638, ZNF711, ZNF800, ZNF827, ZNRF1, ZNRF3, ZP2, ZSWIM6, ZSWIM8, ZZZ3
